Paper: PMC9926860
Gene lists read by software from the paper's tables and supplementary files (Rummagene). Names were converted to human gene symbols, whatever the organism studied; row order is not kept.

Column: 13578_2023_981_MOESM2_ESM.xlsx-Table_9-Unnamed_1; 13578_2023_981_MOESM2_ESM.xlsx-Table_9-Unnamed_3; 13578_2023_981_MOESM2_ESM.xlsx-Table_12-Unnamed_33; 13578_2023_981_MOESM2_ESM.xlsx-Table_12-Unnamed_34
Caption: for individual glycans were translated into glycan traits as specified in the Additional file **2**  Additional file 2: Table S1. Overview of N-glycans presents in AML cell lines. Table S2. Overview of O-glycans presents in AML cell lines. Table S3. Overview of GSL-glycans presents in AML cell lines. Table S4. Overview of considered derived traits and corresponding values accross cell lines. Table S5. Quantitative values of glycosylation features of N/O- glycans and GSL glycans as well as integrated glycosylation features in each AML cell line. Table S6. The expression of glycosyltransferases in each AML cell line. Table S7. The Spearman correlation between glycosylation features and relevant glycosyltransferases in AML cell lines. Table S8. The expression of transcription factors in each AML cell line. Table S9. The Spearman correlation between transcription factors with glycosylation features and glycosyltransferases in AML cell lines. Table S10. The expression of glycosyltransferases in AML primary cells. Table S11. The expression of transcription factors in AML primary cells. Table S12. The Spearman correaltion between glycosyltransferases and transcription factors in AML cell lines and AML primary cells. Table S13. The expression of genes in AML primary cells grouped by the FAB classification
Genes (14): CBFA2T3, CEBPA, CEBPB, ERG, ETV6, FLI1, GATA1, GATA2, GATA3, MECOM, MYB, RUNX1, SPI1, TAL1

Column: 13578_2023_981_MOESM2_ESM.xlsx-Table_9-Unnamed_26
Genes (15): CBFA2T3, CEBPA, CEBPB, ERG, ETV6, FLI1, GATA1, GATA2, GATA3, MECOM, MYB, RUNX1, SPI1, ST8SIA1, TAL1

Column: 13578_2023_981_MOESM2_ESM.xlsx-Table_9-Unnamed_28
Genes (15): CBFA2T3, CEBPA, CEBPB, ERG, ETV6, FLI1, FUT4, GATA1, GATA2, GATA3, MECOM, MYB, RUNX1, SPI1, TAL1

Column: 13578_2023_981_MOESM2_ESM.xlsx-Table_12-Unnamed_1; 13578_2023_981_MOESM2_ESM.xlsx-Table_12-Unnamed_3; 13578_2023_981_MOESM2_ESM.xlsx-Table_12-Unnamed_16; 13578_2023_981_MOESM2_ESM.xlsx-Table_12-Unnamed_18
Genes (9): FUT4, FUT7, ST3GAL1, ST3GAL2, ST3GAL4, ST6GALNAC1, ST6GALNAC6, ST8SIA1, ST8SIA6

Column: 13578_2023_981_MOESM2_ESM.xlsx-Table_13-Unnamed_1
Genes (14): CBFA2T3, CEBPA, FUT4, FUT7, FUT9, GATA1, GATA2, SPI1, ST3GAL1, ST3GAL2, ST3GAL4, ST6GALNAC4, ST8SIA1, TAL1
